Source: Rummagene, which extracts columns of genes from supplementary tables. Genes are given as human symbols even where the study used another organism, and not in the table's order.

Genes (53): FADS1, PLA2G4A, ACSL1, PLA2G4E, CYP4A22, PLA2G12B, PLA2G6, PLA2G2F, ALOX12B, ABCD1, FADS2, PLA2G2E, CYP2C9, ALOXE3, PTGS1, ELOVL3, CYP1A2, PLA2G2C, CYP3A7, ALOX15B, GSTM2, CYP2C8, JMJD7-PLA2G4B, ALOX5AP, ALOX5, CYP2E1, PLA2G2A, ELOVL1, CYP2J2, PLA2G1B, CYP3A43, PLA2G12A, CYP3A5, CYP3A4, PTGS2, CYP2C18, ALOX12, PLA2G3, PLB1, AKR1B10, PLA2G4B, CYP4A11, ELOVL5, PLA2G2D, GSTP1, PLA2G5, ALOX15, CYP2C19, PNPLA8, PLAAT3, GSTA1, ELOVL2, PLA2G10
Column: ADVS-12-e09351-s002.xlsx-Sheet2-Genes_related_to_linoleic_acid_metabolism

Paper: PMC12697892
